Gene lists read by software from the paper's tables and supplementary files (Rummagene). Names were converted to human gene symbols, whatever the organism studied; row order is not kept.

Genes (795): A4GALT, AACS, AARS1, AASDHPPT, ABCB1, ABCD2, ACACA, ACADM, ACLY, ACP1, ADI1, AFG2A, AGL, AGXT, ALDH7A1, ALG1, ALG10, ALG11, ALG12, ALG13, ALG14, ALG2, ALG5, ALG6, ALG8, ALG9, ALYREF, ANAPC10, ANAPC11, ANAPC5, AP1G1, AP2M1, AP2S1, APC2, APEX1, APEX2, AQR, ARF6, ARFGAP1, ARMC3, ARPC2, ARPC3, ARPC4, ARPC5, ASH1L, ATG12, ATG3, ATG5, ATG7, ATM, ATOX1, ATP2A1, ATR, BCAS2, BECN1, BLM, BMS1, BNIP1, BUB1, BUB1B, BUB3, C1D, CAB39, CAMKK2, CANX, CARS1, CCDC12, CCNH, CD5, CDC16, CDC20, CDC23, CDC27, CDC37, CDC40, CDC42, CDC45, CDC5L, CDC6, CDC7, CDH1, CDIPT, CDK7, CDO1, CHEK1, CHEK2, CHMP1A, CHMP2A, CHMP4A, CHMP5, CHMP6, CHMP7, CKS1B, CLDN1, CLN3, CLNS1A, CLP1, CLTC, CMPK1, CNDP2, CNOT1, CNOT2, CNOT3, CNOT4, CNOT6, CNOT9, COMT, COQ5, COQ6, COQ7, COX10, COX11, COX15, COX17, COX5A, COX5B, COX6A1, COX6B1, COX7C, CPSF1, CPSF2, CPSF3, CPSF4, CS, CSNK2B, CSTF2, CSTF3, CTNNBL1, CTNS, CTSA, CTSD, CTU1, CTU2, CUL1, CUL3, CWC15, CYC1, CYCS, CYP19A1, CYP51A1, DAD1, DARS1, DBF4, DCP2, DCPS, DCTN1, DCTN2, DCTN4, DCTN5, DDB1, DDC, DDX23, DDX39B, DDX3X, DDX46, DDX5, DDX6, DECR2, DEGS1, DGAT1, DHDDS, DHX15, DHX38, DHX8, DIS3, DKC1, DLAT, DLD, DLST, DMC1, DNA2, DNAJA2, DNAJB12, DNAJC3, DNM1, DNMBP, DOT1L, DPAGT1, DPM1, DPM2, EBP, ECH1, EDC3, EEF1A1, EEF1G, EFTUD2, EIF1, EIF2AK3, EIF2B1, EIF2B2, EIF2B3, EIF2B5, EIF2S1, EIF2S2, EIF2S3, EIF3A, EIF3B, EIF3C, EIF3D, EIF3E, EIF3F, EIF3G, EIF3H, EIF3I, EIF3J, EIF4A3, EIF4B, EIF4E, EIF4G1, EIF5, EIF5B, EIF6, ELOC, EMG1, ENDOG, EPHX1, EPRS1, ERCC1, ERCC2, ERCC3, ERCC4, ERCC6, ERCC8, ERN1, ETF1, EXO1, EXOC7, EXOSC1, EXOSC10, EXOSC3, EXOSC5, EXOSC7, EXOSC8, EXOSC9, FAH, FANCD2, FARSA, FARSB, FAS, FBXO3, FBXW7, FCF1, FDFT1, FDPS, FEN1, FHIT, FIP1L1, FLAD1, FNTA, FNTB, G6PD, GABARAP, GANAB, GAPDH, GAR1, GCDH, GCLC, GCLM, GGPS1, GLDC, GLYAT, GNB1, GOSR1, GOT1, GOT2, GPAA1, GPD1, GPI, GPLD1, GPT, GTF2B, GTF2H5, GTPBP4, GYS1, GZMM, H2BC21, HAAO, HACL1, HADH, HARS1, HAT1, HBS1L, HEATR1, HGD, HGS, HIRA, HLCS, HPD, HSD17B12, HSPA4, HSPA5, HUWE1, HYOU1, IARS1, ICMT, IDE, IDH1, IDO1, IMP3, IMP4, ISY1, ITPA, KARS1, KAT2B, KAT5, KCNH6, KHK, KLK15, KPNB1, LARS1, LEMD3, LIG1, LIG4, LMAN2, LMBRD1, LSG1, LSM1, LSM2, LSM3, LSM4, LSM5, LSM7, LSM8, M6PR, MAD2L2, MAGOH, MAPK7, MBOAT2, MCM2, MCM3, MCM4, MCM5, MCM6, MCM7, MDH2, MDN1, MECR, MIOX, MLH1, MLH3, MLST8, MNAT1, MOCS1, MOCS2, MOCS3, MOGAT2, MOGS, MPHOSPH10, MPV17, MRC1, MRE11, MSH2, MSH3, MSH6, MSMB, MTFMT, MTHFD1, MTOR, MUS81, MUTYH, MVD, NAE1, NAGPA, NARS1, NAT10, NCAPG, NCAPH, NCBP1, NCBP2, NDC1, NDUFA2, NDUFA5, NDUFA6, NDUFA8, NDUFA9, NDUFAB1, NDUFB7, NDUFB8, NDUFB9, NDUFS1, NDUFS2, NDUFS3, NDUFS4, NDUFS6, NDUFS8, NDUFV1, NDUFV2, NEDD4, NHP2, NMD3, NMNAT1, NOB1, NOL6, NOP10, NOP53, NOP56, NOP58, NPC1, NPLOC4, NSF, NUCLEOLIN, NUP107, NUP133, NUP155, NUP160, NUP188, NUP205, NUP54, NUP58, NUP62, NUP93, NUP98, OGDH, OGG1, ORC1, ORC2, ORC3, ORC4, ORC5, OS9, OTC, OTUB1, OXCT1, P4HB, PABPN1, PAICS, PAK1, PAN2, PAN3, PATL1, PC, PCF11, PCNA, PCYOX1, PCYT1A, PDCD6IP, PDHA1, PDHB, PDIA6, PDPK1, PELO, PEMT, PEX1, PEX10, PEX12, PEX13, PEX14, PEX16, PEX19, PEX2, PEX3, PEX5, PEX6, PEX7, PGLS, PIAS1, PIGA, PIGB, PIGC, PIGF, PIGG, PIGH, PIGL, PIGM, PIGN, PIGO, PIGP, PIGQ, PIGS, PIGT, PIGU, PIGV, PIGW, PIGZ, PIK3C3, PIK3R4, PIKFYVE, PIN1, PLAA, PLCG1, PLRG1, PMS2, POLA1, POLD1, POLD2, POLD3, POLD4, POLE, POLE2, POLG, POLH, POLI, POLK, POLR1C, POLR1E, POLR1F, POLR2A, POLR2B, POLR2C, POLR2D, POLR2E, POLR2F, POLR2G, POLR2H, POLR2J, POLR2K, POLR3A, POLR3B, POLR3D, POLR3K, POMP, POP1, POP4, POP5, POP7, PPCDC, PPCS, PPIL1, PPIL2, PPOX, PRDX5, PRKCSH, PRMT5, PRPF18, PRPF19, PRPF3, PRPF31, PRPF38A, PRPF4, PRPF6, PRPF8, PSMA1, PSMA2, PSMA4, PSMA5, PSMA6, PSMA7, PSMB2, PSMB3, PSMB5, PSMB6, PSMB7, PSMC1, PSMC2, PSMC3, PSMC4, PSMC6, PSMD1, PSMD11, PSMD12, PSMD13, PSMD14, PSMD2, PSMD3, PSMD4, PSMD6, PSMD7, PSMD8, PSME4, PTGS1, PWP2, PXMP4, PYM1, RAB7A, RAB8A, RACK1, RAD1, RAD17, RAD50, RAD51, RAD52, RAD54B, RAD54L, RAD9A, RAE1, RAN, RANGAP1, RARS1, RB1CC1, RBM17, RBM22, RBM28, RBM8A, RBX1, RCE1, RCL1, REV1, RFC1, RFK, RFT1, RHEB, RIOK1, RIOK2, RNASEH2A, RNASEH2C, RNMT, RPA1, RPA2, RPLP1, RPN1, RPN2, RPP40, RRM1, RRM2, RUVBL1, SAE1, SAP18, SART1, SBDS, SCD, SCP2, SDHA, SDHB, SDHC, SDHD, SEC13, SEC24B, SEC61A1, SEC61B, SEC61G, SEC62, SEC63, SELENOI, SETD2, SF3A1, SF3A2, SF3A3, SF3B1, SF3B2, SF3B3, SF3B4, SF3B5, SF3B6, SIN3A, SKIC2, SKIC8, SKP1, SLC1A2, SLC25A10, SLC25A17, SLC30A1, SLU7, SMC1A, SMC2, SMC3, SMC4, SMNDC1, SNAP23, SNF8, SNRNP200, SNRNP27, SNRNP40, SNRNP70, SNRPA1, SNRPB, SNRPD2, SNRPE, SNRPF, SNRPG, SNU13, SNW1, SOD1, SOD2, SPO11, SQLE, SRD5A1, SRD5A3, SRP14, SRP19, SRP54, SRP68, SRP72, SRPRA, SRPRB, SRRM1, STAM, STAMBP, STIP1, STRAP, STUB1, STX16, STX5, STX7, STX8, SUGT1, SUPT3H, SUV39H1, SWI5, SYF2, SYVN1, TAF1, TAF10, TAF12, TAF13, TAF2, TAF3, TAF5, TAF6, TAF7, TAF9B, TARS1, TBL3, TBP, TECR, TENT4A, TERT, TGS1, THOC1, THOC2, THOC3, TOMM40, TOP3A, TPI1, TPP1, TPR, TRIP12, TRRAP, TSG101, TST, TTK, TUBB, TXNL4A, TYR, TYRP1, U2AF1, U2AF2, U2SURP, UAP1, UBA1, UBC, UBE2A, UBE2C, UBE2G1, UBE2G2, UBE2H, UBE2I, UBE2J1, UBE2K, UBE2M, UBE2N, UBE2O, UBE2S, UBE2Z, UBE3C, UBE4B, UGCG, UGP2, UNG, UPF1, UPF2, UPF3A, UQCR10, UQCRB, UQCRC2, UQCRFS1, UQCRH, UQCRQ, URM1, USP39, USP7, USP8, UTP15, UTP18, UTP4, UTP6, VAMP4, VAMP7, VARS1, VCP, VDAC2, VPS28, VPS36, VPS4A, VTA1, VTI1B, WARS1, WBP1, WDR36, WDR43, WDR82, XAB2, XDH, XPA, XPC, XPO1, XPO5, XPOT, XRCC5, XRCC6, XRN1, XRN2, YARS1, YKT6, YWHAE, ZMPSTE24
Column: msystems.00807-21-st004.xlsx-Sheet1-gene_name

Paper: PMC8547423
